Gene lists read by software from the paper's tables and supplementary files (Rummagene). Names were converted to human gene symbols, whatever the organism studied; row order is not kept.

Genes (158): ACE, ACTN4, ADAMTS13, ADD1, AGT, AGTR1, AGXT, AMN, ANLN, APOA1, APOE, ARHGDIA, ATP7B, B2M, BBIP1, BSND, C1QA, C1QB, C1QC, C3, C6, CD151, CD2AP, CD81, CFH, CFHR5, CFI, COA7, COG7, COL4A3, COL4A4, COQ2, COQ6, COQ8B, CORIN, COX10, COX14, COX20, COX6B1, COX8A, CPT2, CTLA4, CTNS, CUBN, CXCR4, DGKE, DNM2, DPH1, DSTYK, EHHADH, EMP2, ERCC4, ERCC6, ERCC8, ESR1, EXT2, FAN1, FASTKD2, FGA, FN1, FOXC2, G6PC1, GATA3, GDNF, GLIS2, GNE, GSN, HFE, HMOX1, HNF1B, HNF4A, HPS1, HPSE2, HSD11B2, IL1RN, INF2, ITGA3, KCNJ10, KIF11, KIF1B, LAMB2, LAMC1, LCAT, LEPR, LMX1B, LRP2, LYZ, LZTFL1, MAF, MAFB, MAGI2, MC3R, MEFV, MGAT2, MMACHC, MPV17, MTOR, MUC1, MYADM, MYH9, MYO1E, NEU1, NIPBL, NOS3, NOTCH2, NPHP1, NPHP3, NPHS1, NPHS2, NR3C2, NUP107, NUP93, PAX2, PDSS2, PET100, PKD1, PKD2, PLCE1, PMM2, PSTPIP1, PTGIS, PTPRO, REN, RET, SARS2, SCARB2, SCNN1A, SCO1, SDCCAG8, SDHB, SDHD, SEC61A1, SGPL1, SLC12A1, SLC2A2, SLC37A4, SMARCAL1, SOX18, TACO1, TBX18, TCN2, TGFB1, TNFRSF11B, TNFRSF13B, TNFRSF1A, TREX1, TRPC6, TSC1, TSC2, UMOD, VEGFA, VHL, VPS33A, VPS33B, WDR19, WDR73, WT1, ZAP70
Column: 41467_2020_20087_MOESM11_ESM.xlsx-Supplementary_Data_8B-Microalbumin_Disorder_genes
Caption: S-LDSC. We determined that the non-coding annotations retained the bulk of the overall signals (**8**)  Supplementary Dataset 8

Genes (827): ABCA1, ABCA4, ABCB1, ABCB11, ABCB4, ABCC6, ABCC8, ABCD3, ACE, ACOX2, ACP5, ACTA1, ACTC1, ACTG2, ACTN2, ACTN4, ACVRL1, ADA, ADAMTS13, ADAMTSL2, ADAR, ADAT2, ADCY6, ADD1, ADGRG6, ADK, ADRB1, AGL, AGT, AGTR1, AGXT, AHI1, AKR1D1, AKT1, ALDH18A1, ALG3, ALG9, ALMS1, ALPL, ANKS6, ANO10, ANTXR1, AP1S1, AP2S1, AP3B1, APC, APOA1, APOA2, APOE, APRT, ARHGDIA, ARL13B, ARL6, ASAH1, ASCC1, ASL, ASPH, ASS1, ASXL1, ATP8B1, AXIN1, AXIN2, B2M, B3GLCT, B3GNT6, B4GAT1, B9D2, BAX, BBIP1, BBS1, BBS10, BBS2, BBS4, BCL2, BCS1L, BLM, BLOC1S3, BMP2, BMP4, BMPER, BMPR2, BRAF, BRCA2, BSCL2, BSND, BTD, BUB1B, C12orf57, C1QA, C1QB, C1QC, C1R, C3, C5, CA12, CACNA1C, CALM1, CALR, CANT1, CAPN5, CASP8, CAV1, CAV3, CAVIN1, CBL, CC2D2A, CCBE1, CCDC174, CCDC28B, CCND1, CCR5, CD151, CD19, CD2AP, CD4, CD81, CDC73, CDKN1C, CEBPA, CEL, CEP290, CEP83, CFH, CFHR5, CFTR, CHAT, CHIC2, CHKB, CHRNA1, CHRND, CHRNG, CIITA, CIT, CLCN2, CLCNKA, CLDN1, CLDN10, CLDN16, CLDN19, CNBP, CNNM2, CNTN1, CNTNAP1, COA7, COL1A1, COL1A2, COL25A1, COL2A1, COL4A1, COL4A3, COL4A4, COL5A1, COL6A1, COL6A2, COL6A3, COL7A1, COLEC10, COPA, COQ2, COQ6, COQ8B, COQ9, COX10, COX14, COX20, COX6B1, COX8A, CPT2, CR1, CR2, CRB2, CREB1, CRLF1, CRYAB, CSPP1, CSRP3, CST3, CST9, CTC1, CTCFL, CTLA4, CTNNA3, CTNNB1, CTNS, CWC27, CXCL12, CXCR1, CXCR4, CYP11B2, CYP2A6, CYP2D6, CYP4F22, CYP7B1, D2HGDH, DAG1, DCC, DCDC2, DES, DGKE, DGUOK, DHCR7, DIS3L2, DLC1, DLL4, DMPK, DNAAF1, DNAAF11, DNAAF2, DNAH11, DNAI1, DNAJB6, DNAJC5B, DNM2, DOK7, DOLK, DPM3, DSP, DSTYK, DTNBP1, DYNC2H1, DYNC2I1, DYNC2I2, DYNC2LI1, DYSF, DZIP1L, EARS2, EGFR, EHHADH, EIF2AK3, EIF2AK4, ELN, ENG, ENPP1, EP300, EPHX2, EPO, EQTN, ERBB2, ERBB3, ERCC4, ERCC6, ERCC8, ERF, ESCO2, ESR1, ETF1, ETFA, ETFB, ETFDH, ETV6, EVC, EVC2, EYA1, EZH2, F13B, FAH, FAM111B, FAM20A, FAN1, FAS, FASTKD2, FBN1, FBN2, FERMT1, FGA, FGF10, FGF20, FGFR1, FGFR2, FGFR3, FH, FIG4, FKBP10, FKTN, FLCN, FLNB, FLNC, FLT3, FLVCR2, FN1, FOXC2, FOXE1, FOXF1, FOXP2, FOXRED1, FRAS1, FREM1, FREM2, FSHB, G6PC1, G6PC3, GALT, GANAB, GATA3, GATAD1, GBA1, GBE1, GCM2, GDNF, GFER, GH1, GHR, GLB1, GLDC, GLDN, GLI3, GLIS2, GLIS3, GNAO1, GNAS, GNRH1, GPD1, GPR31, GRHPR, GRIP1, GRM1, GSN, GUCY2C, GYS1, HADHA, HADHB, HAMP, HAX1, HBB, HEXA, HFE, HMBS, HMOX1, HNF1A, HNF1B, HNF4A, HPS1, HPS4, HPS5, HPS6, HPSE2, HRAS, HSD11B2, HSD17B4, HSD3B7, HSPA6, HYLS1, IBA57, IDUA, IFNG, IFNGR1, IFNGR2, IFNL3, IFT122, IFT140, IFT172, IFT27, IFT43, IFT54, IGF1, IGF2, IGF2R, IKBKB, IKZF1, IL10, IL11RA, IL17F, IL17RA, IL1RN, IL21, IL21R, IL4R, IL6, INPP5E, INPP5K, INPPL1, INSL3, INSR, INVS, IQCB1, IRF1, ITGA3, ITGA6, ITGA7, ITGA8, ITGB4, ITGB6, JAG1, JAK2, JPH2, KAT6B, KCNE2, KCNE3, KCNH1, KCNJ1, KCNJ13, KCNK3, KCNN4, KCTD1, KCTD2, KEL, KIAA0586, KIF11, KIF14, KIF21A, KIF7, KIT, KL, KLF6, KMT2D, KRAS, KRT18, KRT5, KRT8, LAMA2, LAMA4, LAMB2, LAMC1, LBR, LCAT, LDB3, LDHA, LDHB, LDLR, LEMD2, LEMD3, LEP, LEPR, LHX3, LIPA, LMNA, LMOD3, LMX1B, LONP1, LPIN1, LPP, LRIG2, LRP4, LYZ, LZTFL1, MAFB, MAGEL2, MAGI2, MAP3K8, MAPKBP1, MASP2, MBL2, MC3R, MCC, MCM4, MCOLN1, MEFV, MEGF10, MET, MGME1, MKKS, MKS1, MLANA, MLH1, MLH3, MLLT10, MMACHC, MMP1, MMP14, MMP2, MOCOS, MORC2, MPI, MPIG6B, MPL, MPO, MPV17, MRE11, MSH2, MSS51, MSTN, MTOR, MTR, MTRFR, MUC1, MUSK, MVK, MYADM, MYBPC3, MYCN, MYF6, MYH14, MYH6, MYH7, MYH9, MYL3, MYLK2, MYMK, MYO1E, MYO5B, MYOT, MYOZ2, MYPN, NBEAL2, NCF1, NDUFA11, NDUFAF1, NDUFAF2, NDUFAF3, NDUFAF4, NDUFAF5, NDUFB3, NDUFB9, NDUFS1, NDUFS2, NDUFS3, NDUFS4, NDUFS6, NDUFV1, NDUFV2, NEB, NEK1, NEK8, NEK9, NEU1, NF1, NFKB1, NFKB2, NIPBL, NLRP3, NOP10, NOS2, NOS3, NOTCH1, NOTCH2, NPHP1, NPHP3, NPHP4, NPHS1, NPHS2, NPM1, NR1H4, NR3C2, NRAS, NSD1, NSD3, NSMCE3, NTRK1, NUBPL, NUP214, NUP93, OAZ3, ODC1, OGG1, OPTN, OSR2, OVOL2, PARN, PAX2, PAX4, PBX1, PDGFRA, PDGFRB, PDGFRL, PDSS2, PEPD, PET100, PEX1, PEX12, PEX13, PEX2, PEX5, PFKM, PGAM2, PGM1, PGRMC2, PHGDH, PHKG2, PHOX2A, PICALM, PIEZO1, PIEZO2, PIGN, PIGT, PIGY, PIK3CA, PKD1, PKD1L1, PKD2, PKHD1, PLA2G2A, PLCE1, PLD1, PLEC, PLIN1, PLK4, PLN, PLOD2, PMM2, PMPCA, POLD1, POLG, POMT1, PON1, POU1F1, PPA2, PPP2R1B, PPTC7, PRDM16, PRG4, PRKAG2, PRKCSH, PRKN, PROK2, PROKR2, PRRX1, PRSS1, PSEN2, PSMB8, PSTPIP1, PTGIS, PTH, PTH1R, PTPN11, PTPN12, PTPRC, PTPRJ, PTPRO, PTRH2, PUF60, PYGM, RAB23, RAB31, RAD51C, RAD54B, RAF1, RAPSN, RBM8A, RCBTB1, REN, RERE, RET, RFX5, RFX6, RFXANK, RFXAP, RHAG, RIT1, RMND1, RNF139, RNF168, ROR2, RPGRIP1L, RPL11, RPL26, RRM2B, RTEL1, RUNX1, RYR1, RYR2, SALL1, SALL4, SAMD9, SARS2, SBDS, SC5D, SCARB2, SCN5A, SCNN1A, SCNN1B, SCNN1G, SCO1, SCYL1, SDC3, SDCCAG8, SDHD, SEC61A1, SEC63, SELENON, SERPINA1, SERPINE1, SF3B4, SFTPA2, SFTPB, SFTPC, SGCA, SGO1, SGPL1, SH2B3, SH3PXD2B, SHOC2, SHPK, SIX1, SIX5, SKIC3, SLC12A1, SLC17A2, SLC22A12, SLC22A5, SLC25A13, SLC25A26, SLC25A46, SLC26A1, SLC26A2, SLC26A3, SLC26A8, SLC29A3, SLC2A2, SLC2A9, SLC30A10, SLC30A9, SLC34A1, SLC34A2, SLC35D1, SLC37A4, SLC3A1, SLC40A1, SLC67A1, SLC6A19, SLC7A9, SLC9A3, SLN, SMAD3, SMAD4, SMARCAL1, SMARCD2, SMG9, SNRPB, SOS1, SOX17, SOX18, SOX5, SOX9, SP110, SPINK1, SPINT2, SRC, SSTR5, STAT3, STAT5B, STIM1, STK11, STN1, STRADA, STUB1, SYNE1, TACO1, TAL1, TALDO1, TAP1, TARDBP, TBX1, TBX18, TCAP, TCTN2, TCTN3, TERT, TFAP2A, TFAP2B, TFR2, TGFB1, TGFB2, TGFB3, THBD, THOC6, TIMMDC1, TIMP3, TINF2, TK2, TMCO1, TMEM107, TMEM126B, TMEM216, TMEM231, TMEM237, TMEM260, TMEM43, TMEM67, TNFRSF10B, TNFRSF11A, TNFRSF11B, TNNC1, TNNI3, TNNT2, TP53, TP63, TPM1, TPM2, TRAIP, TRAPPC11, TREX1, TRIM37, TRIP11, TRMU, TRPV4, TSC1, TSC2, TSEN54, TTC7A, TTN, TTR, TUBB2B, TUBB3, TYMP, UBE3A, UBR1, UMOD, UROD, VCL, VEGFA, VEGFC, VHL, VIPAS39, VLDLR, VMA12, VMA22, VPS33A, VPS33B, VPS45, WASHC5, WDR19, WDR35, WDR73, WNT3, WNT4, WNT7A, WRAP53, WRN, WT1, XPNPEP3, XRCC4, XYLT1, XYLT2, ZBTB42, ZMPSTE24, ZNF212, ZNF423
Column: 41467_2020_20087_MOESM11_ESM.xlsx-Supplementary_Data_8B-Renal_Disorder_genes
Caption: S-LDSC. We determined that the non-coding annotations retained the bulk of the overall signals (**8**)  Supplementary Dataset 8

Genes (261): AASS, ABCC8, ACADS, ACTB, ACTG2, ACY1, ADNP, ADSL, AGA, AIP, ALDH5A1, AMT, ANK3, ANKRD11, APC2, APOE, APP, ARG1, ASPM, ASS1, ATL1, ATP13A2, ATP2A2, ATR, ATXN2, ATXN3, AUH, AUTS2, BCL2L12, BDNF, BSCL2, C19orf12, C9orf72, CACNA1A, CACNB4, CC2D1A, CCBE1, CD55, CDKN1C, CES1, CFH, CHD2, CHKB, CHRNA4, CIC, CLN3, CLN6, CLPB, CNTNAP2, CORO1A, CRBN, CSNK1D, CSNK2A1, CSTB, CTNNB1, D2HGDH, DBH, DCAF17, DDX28, DENND5A, DEPDC5, DHTKD1, DLD, DNAJC5B, DNAJC6, DNMT1, DPP6, DPYD, DRD4, DRD5, DYNC1H1, DYRK1A, EGLN1, EHMT1, EPCAM, EPM2A, ERBB2, ERCC4, ERF, ETF1, FBN2, FGL1, FIG4, FKBP5, FOXP1, FTL, FXN, GABRB3, GAD1, GATAD2B, GCSH, GLDC, GLRB, GNAS, GNB1, GNB5, GNS, GPR88, GRIN2A, GRIN2B, GRXCR1, GSS, GUCY2C, HCRT, HERC2, HEXA, HEXB, HGSNAT, HIVEP2, HMBS, HNRNPK, HTR1A, HTR2A, HTT, IDUA, IFNG, IGF1, IMPA1, INPP5E, ITM2B, KCNH1, KCNJ11, KCNT1, KIF11, KMT2A, LGI1, LRP1, LRP6, MANBA, MAPT, MEF2C, MMACHC, MMADHC, MPP3, MTHFR, MYO7A, MYT1L, NAGLU, NAGS, NALCN, NBN, NDN, NEDD4L, NEUROD1, NF1, NFIA, NHLRC1, NIPBL, NKX2-5, NOTCH1, NOTCH3, NPC1, NPC2, NR3C1, NRXN1, NTRK1, OXCT1, PAFAH1B1, PAH, PANK2, PARK7, PAX6, PDCD1, PDE11A, PDE4D, PDGFB, PDGFRB, PIEZO2, PIGY, PINK1, PKLR, PLA2G6, PLCB1, PMPCA, PNKP, PNPLA6, POGZ, POLG, PPM1D, PPOX, PRDM8, PRKAR1A, PRNP, PRODH, PSEN1, PUS1, RAD21, RAI1, RPS19, SATB2, SCN10A, SCN1A, SCN8A, SCN9A, SETBP1, SETD2, SGCE, SGSH, SHANK3, SHH, SHOC2, SIN3A, SLC12A6, SLC1A1, SLC1A4, SLC20A2, SLC25A13, SLC6A19, SLC6A2, SLC6A3, SLC6A4, SLC6A5, SLC7A7, SLITRK1, SMAD6, SNAP25, SNRPN, SOBP, SOST, SPART, SPINK5, SPR, SPRED1, SPTAN1, SRCAP, TAF6, TBP, TBX1, TGFB1, TH, THRA, THRB, TKT, TNIK, TOR1A, TRAPPC9, TRIO, TSC1, TSC2, TSHR, TTC19, TTI2, TUBB2B, TUBB4A, TWNK, TYROBP, UBE3A, UQCC2, VAPB, VPS13A, WAC, WDR62, WFS1, XPC, XPR1, XRCC1, YME1L1, YWHAG, ZFYVE26, ZIC1, ZMYND11
Column: 41467_2020_20087_MOESM11_ESM.xlsx-Supplementary_Data_8B-Psychiatric_Disorder_genes
Caption: S-LDSC. We determined that the non-coding annotations retained the bulk of the overall signals (**8**)  Supplementary Dataset 8

Genes (284): AARS2, ABL1, ACVR1, AGK, AGPAT2, AGRP, AIMP1, AIP, AIRE, AKR1C2, AKR1C4, ALG1, ALMS1, ALX3, AMACR, AMH, ANK1, ANTXR1, APC, ARL6, ASCL1, ASPM, ATM, ATXN2, BAX, BBS1, BBS10, BBS12, BBS2, BBS4, BBS7, BCS1L, BDNF, BLM, BMP2, BMP4, BMPR1B, BRCA2, BSCL2, BUB1, BUB1B, CACNA1A, CAPN10, CBX2, CCDC28B, CD81, CDKN1C, CFTR, CHD4, CHD7, CHRNG, CLPP, CNBP, COL4A1, COQ2, CTDP1, CTNS, CYP11A1, CYP17A1, CYP19A1, CYP21A2, DCAF17, DHCR7, DHH, DICER1, DMPK, DMXL2, DNAAF2, DNAAF4, DTD1, DUSP6, EDN3, EFEMP1, EIF2B1, EIF2B2, EIF2B3, EIF2B4, EIF2B5, ERAL1, ERCC2, ERCC3, ERCC6, ERCC8, ESR1, FANCA, FANCC, FANCD2, FANCE, FANCG, FANCL, FEZF1, FGF17, FGF8, FGFR1, FGFR2, FIGLA, FLRT3, FOXL2, FREM1, FSHB, FSHR, GAL, GALT, GATA6, GDNF, GFAP, GH1, GLI2, GLI3, GNAS, GNRH1, GNRHR, GTF2H5, H6PD, HAMP, HARS2, HESX1, HFE, HFM1, HLA-DQB1, HS6ST1, HSD11B1, HSD17B3, HSD17B4, HSD3B2, HSPA6, IER3IP1, IFT27, IFT54, IFT74, IGF2, IL17RD, INSL3, INSR, KISS1, KISS1R, KIT, LARS2, LEP, LEPR, LHB, LHCGR, LIG4, LIPE, LMNA, LZTFL1, MAGEL2, MASP1, MC4R, MCM8, MCM9, MCPH1, MGME1, MKKS, MPLKIP, MSTO1, MYO7A, NBN, NDN, NIN, NKX2-1, NOBOX, NR0B2, NR2F2, NR5A1, NSMF, NTRK2, OPA1, OSR2, OTX2, PAPSS2, PAX6, PCSK1, PGM1, PHGDH, PHIP, PHOX2B, PIGL, PITX2, PLA2G6, PLAG1, PLG, PLIN1, PLK4, PMM2, PNPLA6, POLD1, POLG, POLR1C, POLR3A, POLR3B, POR, POU1F1, PPARG, PPARGC1B, PPP1R3A, PRKAR1A, PRKRA, PRLR, PROK2, PROKR2, PROP1, PSMC3IP, PTEN, PTPN11, RAB11FIP4, RAB18, RAB23, RAB3GAP1, RAB3GAP2, RAI1, RBM28, RCBTB1, RECQL4, RET, RIN2, RNF216, RSPO1, SAMD9, SCNN1A, SCP2, SDC3, SDCCAG8, SDHD, SEMA3A, SEMA3E, SERPINA1, SERPING1, SETD2, SGCB, SGPL1, SIL1, SIM1, SIN3A, SIX3, SLC19A2, SLC29A3, SLN, SLX4, SMCHD1, SNAPC3, SNRPN, SOHLH1, SOX10, SOX2, SPAG1, SPRY4, SRD5A2, STAG3, STEAP3, STUB1, SYCE1, TAC3, TACR3, TBC1D20, TBCE, TBX1, TFR2, TGFB1, TH, THOC6, THRA, TNFRSF11B, TOE1, TP63, TRIM32, TRIM37, TRMT10A, TRPS1, TSC1, TSHZ1, TTC8, TWNK, UCP3, WDR11, WFS1, WNT4, WNT5A, WNT7A, WRN, WT1, WWOX, XRCC4, ZBTB20
Column: 41467_2020_20087_MOESM11_ESM.xlsx-Supplementary_Data_8B-Female_Reproductive_Disorder_genes
Caption: S-LDSC. We determined that the non-coding annotations retained the bulk of the overall signals (**8**)  Supplementary Dataset 8

Genes (182): ABCC8, ABCC9, ACE, ACTA1, ADD1, ADIPOQ, AGPAT2, AGRP, AGTR1, AKT2, ALMS1, ANGPTL4, ANKRD26, APOA1, APP, AQP7, ARL6, ASIP, ASXL2, ATM, ATP2A1, ATXN2, BANF1, BBS4, BLK, BLM, BSCL2, CAPN10, CAV1, CAV3, CAVIN1, CCL2, CD36, CDH1, CDK4, CDK5, CDKN1B, CEP19, CETP, CFTR, CIDEC, CPT1C, CPT2, CST9, CTNS, CYP19A1, CYP7B1, DMPK, DNAJC3, EDN1, EHHADH, EHMT1, EIF2AK3, ENPP1, EPHX2, ERCC6, ESR1, FBP1, FGL1, FOXC2, FOXO1, FXN, GATA6, GBA1, GCGR, GCK, GCKR, GH1, GHR, GLUD1, GNAS, GYS1, HBA1, HNF1A, HNF1B, HNF4A, HRAS, HSD11B1, HSD3B2, IGF1, IGF1R, IGFALS, IKBKB, IL1RN, IL6, INPPL1, INSR, IRS1, IRS2, ITPR1, ITPR2, KCNJ11, KIF11, KLF11, LEP, LEPR, LIPC, LIPE, LMNA, LPIN1, LPIN2, LPL, MAP2K1, MAPK8IP1, MC3R, MC4R, MKKS, MLYCD, MSH3, MSH6, MTOR, MTTP, NDN, NEUROD1, NEUROG3, NFKB1, NLRP3, NPHP3, NR0B2, NR1H4, NR3C1, NSMCE2, OGG1, PAX4, PCSK1, PDX1, PFKM, PIK3CA, PIK3R1, PLIN1, PLOD1, PMM2, PNLIP, PNPLA2, POLD1, PON1, PPARG, PPARGC1B, PPP1R15B, PPP1R3A, PRDM16, PTEN, PTF1A, PTGIS, PTPN11, RAB27A, RBP4, RFX6, SDC3, SELENON, SIM1, SIX5, SLC16A1, SLC19A2, SLC27A4, SLC29A3, SLC2A1, SLC2A10, SLC2A2, SLC3A1, SLN, SNRPN, ST3GAL5, STAT3, STK11, TBC1D4, TGFB1, TLR5, TP53, TPM3, TRIM37, TRMT10A, TRMU, TULP1, UCP3, VEGFA, VPS13B, WFS1, WRN, XRCC4, ZFP57, ZMPSTE24
Column: 41467_2020_20087_MOESM11_ESM.xlsx-Supplementary_Data_8B-Monogenic_Diabetes_genes
Caption: S-LDSC. We determined that the non-coding annotations retained the bulk of the overall signals (**8**)  Supplementary Dataset 8

Genes (111): ACOX1, ADAR, AMT, ARID1B, ASPNAT, ATP1A2, BDNF, BOLA3, BSCL2, BTD, CACNB4, CAD, CHD1, CHD2, CIC, CLN5, CLN8, CLPB, CNTNAP2, CSF1R, CTNNB1, DHCR7, DNM1, DNM1L, EARS2, EHMT1, EIF2B1, EIF2B2, EIF2B3, EIF2B4, EIF2B5, ETHE1, FBN2, FGF12, FGFR3, FOLR1, FOXG1, FOXP2, FRRS1L, GABRA1, GABRB1, GALC, GBA1, GCSH, GLB1, GLDC, GNE, GRIN2A, HIBCH, HSD17B4, HTT, ISCA1, KCNT1, KCTD7, LAMA1, LRPPRC, LYRM7, MBD5, MCOLN1, MFSD8, MRPS34, MTRFR, NACC1, NPC1, NRXN1, NUP62, PIGY, PLCB1, PTEN, SCN1A, SCN2A, SCN8A, SCN9A, SDHA, SDHAF1, SDHB, SDHD, SERAC1, SGPL1, SHANK3, SIN3A, SLC12A5, SLC1A2, SLC30A9, SLC33A1, SLC38A8, SLC39A14, SLC45A1, SLC6A4, SLITRK1, SON, ST3GAL5, STX1B, STXBP1, SYNGAP1, TBCD, TBCK, TBX1, TCF12, TPP1, TRAPPC12, TRAPPC9, TRNT1, TSC1, TUFM, UBTF, VAC14, VPS45, WDR26, ZEB2, ZMYND11
Column: 41467_2020_20087_MOESM11_ESM.xlsx-Supplementary_Data_8B-Autism_genes
Caption: S-LDSC. We determined that the non-coding annotations retained the bulk of the overall signals (**8**)  Supplementary Dataset 8

Genes (218): AAGAB, AARS2, ACAD9, ACKR1, ADAMTS18, ADCY1, ADRB2, AIP, ALG9, AMACR, AP2S1, AP3B1, APOA1, APOE, ARCN1, ARMC5, ASCL1, ATM, ATP1A2, ATP1A3, ATP6V0A2, ATXN10, ATXN3, B2M, BCR, BDNF, BSCL2, C19orf12, C9orf72, CACNA1A, CACNA1B, CACNA1C, CACNA1G, CACNB4, CASR, CAV3, CBS, CD247, CHCHD2, CHRNG, CISD2, CLN3, CLN6, CLRN1, COASY, COL11A1, COL2A1, COL4A1, COLEC10, COLEC11, COX15, CPO, CPOX, CSF1R, CSNK1D, CST9, CTSF, CYP2B6, CYP2D6, DCTN1, DNAJC5, DNAJC5B, DNMT1, DOCK6, DRD4, DTNBP1, EDN3, EDNRA, EED, ELP1, ELP4, ENAM, ENPP1, EXT1, FAM20C, FGF14, FGFR1, FKBP5, FMO3, FXN, GBA1, GCH1, GDNF, GFAP, GGCX, GJA5, GNAS, GRID2, GRIN1, GRIN2A, GRIN2B, GRM1, GSS, HBA2, HCRT, HEXA, HLA-DQB1, HMBS, HPCA, HPS1, HRAS, HSD11B1, HTR2A, HTT, IFNG, IFT140, JPH3, KCND3, KCNJ2, KCNT1, KCTD17, KIF21A, KMT2D, LAMTOR3, LEP, LGI1, LMNB1, LRRK2, MAGEL2, MAPT, MASP1, MC4R, MCCC2, MMACHC, MMP9, MSTO1, MTHFR, MTOR, MUC1, MYH7, MYL3, MYLK2, MYO7A, NF1, NOTCH2, NOTCH3, NR3C1, OPLAH, OVOL2, PAH, PANK2, PAX6, PDCD1, PDE11A, PDGFB, PDGFRB, PDZD7, PER2, PER3, PHOX2B, PIK3R1, PINK1, PIP5K1C, PLA2G6, POLG, PPP2R2B, PPT1, PPTC7, PRKACA, PRKAR1A, PRKCA, PRKCG, PRNP, PRSS56, PSEN1, PSEN2, PTEN, RAB11FIP4, RAI1, RET, RIMS1, RP1L1, RRM2B, RTEL1, SCN1A, SERPINA6, SGCE, SHANK3, SLC12A5, SLC20A2, SLC25A4, SLC2A1, SLC38A8, SLC4A1, SLC6A4, SLITRK1, SNCA, SNCB, SPAST, STXBP1, SYNJ1, TAP1, TBL1XR1, TBP, TBX1, TCF4, TCF7L2, TGM3, TH, TNFRSF11B, TNNC1, TOR1A, TP63, TRNT1, TRPA1, TSC1, TSC2, TTC19, TTR, TWNK, USH2A, VPS13A, WFS1, WNT10A, XPR1, XYLT2, ZEB2, ZNF212
Column: 41467_2020_20087_MOESM11_ESM.xlsx-Supplementary_Data_8B-Neurologic_Disorder_genes
Caption: S-LDSC. We determined that the non-coding annotations retained the bulk of the overall signals (**8**)  Supplementary Dataset 8

Genes (103): ABCA4, ABCC6, ADAT2, AGXT, ALMS1, ANG, APOE, ARMS2, ATXN1, ATXN7, BEST1, CAPN5, CCL2, CCND1, CCR5, CDC73, CFH, CFHR3, CNGB3, COG1, COL17A1, COL4A1, COL4A3, CP, CTNNB1, CX3CR1, CXCL12, CXCR4, DLL4, DRAM2, EFEMP1, ELOVL4, ENG, EPO, ERCC2, FAS, FASLG, FBLN5, FBN2, FOXO1, FZD4, GH1, GJB2, GUCY2D, HK1, HMCN1, HSPG2, IGF1, IGF1R, IGFBP7, IMPDH1, IMPG2, INSR, ITGB3, KCNV2, KDR, LEP, LEPR, LRAT, LRP5, MAPKAPK3, MFSD8, MMP2, MPLKIP, MYC, NAXE, NLRP1, NLRP3, NOS3, OPA1, PCYT1A, PDGFRB, PIEZO2, PITPNM3, PRCD, PROM1, PRPH2, PTEN, PTH, PTHLH, RAB28, RAB31, RAX2, RBP4, RD3, ROM1, RP1, RP1L1, SERPINF1, SLC19A2, SOD1, SPARC, TIMP3, TLR3, TNNI2, TP53, TULP1, VEGFA, VHL, VLDLR, XYLT1, XYLT2, ZFYVE26
Column: 41467_2020_20087_MOESM11_ESM.xlsx-Supplementary_Data_8B-Monogenic_AMD_genes
Caption: S-LDSC. We determined that the non-coding annotations retained the bulk of the overall signals (**8**)  Supplementary Dataset 8

Genes (67): ADAMTSL2, ADSL, ALS2, AP4B1, AP4E1, AP4M1, AP4S1, APP, CACNA1A, CACNA1B, CACNA1C, CACNB2, CEP152, DEAF1, DPM1, DRD4, EVC, EVC2, FBN1, FGL1, FKBP5, FOXG1, GATAD2B, GSS, GTF2E2, HRAS, HTR2A, HTT, JPH1, JPH2, JPH3, KANSL1, KCNA2, KCND3, KCNE1, LAMTOR3, MAPT, MEF2C, MTRFR, NTRK1, ORC4, PAH, PRNP, PRPH2, PSEN1, RET, SATB2, SCN10A, SCN11A, SCN1B, SCN4A, SCN5A, SCN8A, SLC25A12, SLC4A1, SLC6A4, SOD1, STIM1, TCF4, TCF7L2, TNFRSF11B, TRAPPC9, TRPC3, TSLIG1, UBE3A, WDR26, ZEB2
Column: 41467_2020_20087_MOESM11_ESM.xlsx-Supplementary_Data_8B-Positive_Mood_Disorder_genes
Caption: S-LDSC. We determined that the non-coding annotations retained the bulk of the overall signals (**8**)  Supplementary Dataset 8

Genes (592): AARS2, ABCA1, ABCC6, ABCC8, ABCC9, ABCG2, ABCG5, ABCG8, ACAD8, ACAD9, ACADS, ACADVL, ACAT1, ACE, ACTA1, ACTA2, ACTC1, ACTN2, ACVR1, ADA2, ADAM10, ADAR, ADCY5, ADD1, ADH1C, ADRB1, ADRB2, AGA, AGK, AGL, AGPAT2, AGT, AGTR1, AIP, AKT1, AKT2, ALB, ALG1, ALG12, ALMS1, ANGPTL3, ANGPTL4, ANK1, ANKS6, ANTXR1, AP1S1, APOA1, APOA2, APOA5, APOB, APOC3, APOE, APP, APTX, ARSB, ATAD3A, ATP6V1A, ATP7B, ATPAF2, AUH, B2M, B9D2, BAAT, BAG3, BANF1, BBS10, BBS2, BCS1L, BLM, BMP2, BOLA3, BRAF, BRIP1, BSCL2, C3, CACNA1C, CACNB2, CALM1, CALR, CALR3, CAPN10, CASP8, CAV1, CAV3, CAVIN1, CBL, CBS, CD36, CD55, CDH1, CDKN1C, CDKN2A, CENPE, CEP19, CETP, CFH, CFTR, CHKB, CIDEC, CIITA, CLN3, CLPB, CNBP, CNTROB, COA5, COA6, COA7, COL3A1, COL4A1, COL4A3, COL6A1, COL6A2, COL6A3, COL7A1, COQ2, COQ4, COX10, COX14, COX15, COX20, COX6B1, COX8A, CPT1A, CPT2, CR1, CR2, CREB1, CRYAB, CSRP3, CST9, CTCFL, CTHRC1, CTNNA1, CTNNA3, CTSD, CX3CR1, CXCL12, CYP11B1, CYP11B2, CYP19A1, CYP27A1, CYP2B6, CYP2C19, CYP2C8, CYP2C9, CYP2D6, D2HGDH, DBH, DCAF17, DCAF8, DES, DHCR7, DHFR, DICER1, DLD, DMPK, DNAJB6, DNAJC19, DNAJC5B, DOLK, DPM3, DSC2, DSC3, DSG1, DSG2, DSP, DTNA, DYRK1B, DYSF, ECHS1, EDN1, EDNRB, ELAC2, ELN, ENPP1, EPG5, EPHX1, EPHX2, EPOR, ERBB2, ERBB3, ESCO2, ESR1, ETFA, ETFB, ETFDH, EYA4, F12, F13A1, F13B, F2, F5, F7, FAH, FAM20A, FASTKD2, FBLN5, FBN1, FBXL4, FCGR2B, FECH, FGA, FGF23, FGFR1, FGL1, FIG4, FKBP14, FKRP, FKTN, FLAD1, FLNC, FOXC2, FOXO1, FOXRED1, FTO, FXN, G6PC1, GAA, GALNT3, GATA4, GATAD1, GBE1, GCDH, GCGR, GCK, GCLC, GFM1, GFPT1, GH1, GHR, GHRHR, GJA5, GJB2, GLB1, GMPPB, GNAI2, GNAQ, GNAS, GNPTAB, GP6, GPD1, GPIHBP1, GSN, GTPBP3, GUCY2D, GUSB, GYS1, HADH, HADHA, HADHB, HAMP, HBA2, HCN4, HCRT, HESX1, HFE, HNF1A, HNF1B, HNF4A, HP, HPS1, HRAS, HSD11B1, IDH2, IDUA, IFNG, IFT172, IGF1, IGHMBP2, IL10, INSR, IRS1, IRS2, ISCU, ITGB3, ITM2B, ITPA, JAG1, JAK2, JPH2, JUP, KAT6B, KCNE2, KCNH1, KCNH2, KCNJ11, KCTD2, KIF11, KL, KLF1, KRAS, LAMA4, LCAT, LDB3, LDLR, LDLRAP1, LEMD2, LEP, LIAS, LIMS2, LIPA, LIPC, LMF1, LMNA, LMNB1, LPA, LPAR6, LPIN1, LPIN2, LPL, LRP5, LRP6, LRPPRC, LTBP4, LYZ, MAP2K1, MAPK8IP1, MBL2, MC3R, MCM6, MEF2A, MEF2C, MFN2, MGME1, MGP, MIB1, MIPEP, MKKS, MLYCD, MME, MMP1, MMP2, MMP9, MPO, MPZ, MRPL3, MRPL44, MRPS22, MSH3, MSH6, MSR1, MTHFR, MTO1, MTTP, MYADM, MYBPC1, MYBPC3, MYF6, MYH11, MYH6, MYH7, MYH9, MYL2, MYL3, MYLK2, MYO18B, MYO6, MYOT, MYOZ2, MYPN, NBAS, NDN, NDUFA10, NDUFA11, NDUFA12, NDUFA2, NDUFA9, NDUFAF1, NDUFAF2, NDUFAF3, NDUFAF4, NDUFAF5, NDUFAF6, NDUFB3, NDUFB9, NDUFS1, NDUFS2, NDUFS3, NDUFS4, NDUFS6, NDUFS7, NDUFS8, NDUFV1, NDUFV2, NEU1, NEUROD1, NEXN, NF1, NFKB1, NKX2-5, NNT, NOS3, NPC1L1, NPHS1, NPPA, NR1H4, NR3C2, NRAS, NSMCE2, NT5E, NTRK1, NUBPL, NUP155, OAZ3, OCLN, OPA1, OPA3, P2RY12, PAQR6, PAX4, PCCA, PCCB, PCSK9, PDCD1, PDGFRA, PDGFRB, PET100, PEX7, PFKM, PGM1, PHKB, PHKG2, PHYH, PIGT, PIK3CA, PINK1, PITX2, PKP2, PLA2G7, PLEC, PLIN1, PLN, PMM2, PNPLA2, PNPLA8, POLD1, POLG, POMT1, PON1, POPDC1, PPA2, PPARG, PPARGC1B, PPM1D, PPP1R3A, PPTC7, PRDM16, PRF1, PRKAG2, PRKCA, PRKN, PROC, PSEN1, PSEN2, PSMB8, PTEN, PTGIS, PTPN11, PYGL, RAB3GAP2, RAD54L, RAF1, RAI1, RB1CC1, RBCK1, RBM20, RBP4, REN, REST, RIT1, RMND1, RP1, RPSA, RSPO1, RUNX2, RYR1, RYR2, SARDH, SCARB1, SCN5A, SCN8A, SCO1, SCO2, SDHA, SDHAF1, SDHD, SEC61A1, SELENON, SERPINC1, SERPINE1, SGCA, SGCB, SGCD, SGCG, SH2B3, SHOC2, SKI, SLC19A2, SLC20A2, SLC22A5, SLC25A20, SLC25A3, SLC25A4, SLC2A2, SLC30A10, SLC37A4, SLC3A1, SLC40A1, SLC67A1, SLN, SMAD4, SMARCA4, SMARCAL1, SMPD1, SNRPN, SOS1, SPEG, STX11, SUCLA2, SUCLG1, SURF1, SYNE1, SYNE2, TACO1, TADA1, TANGO2, TAPT1, TBX20, TCAP, TDP1, TERT, TFAM, TFR2, TGFB1, TGFB3, THBD, THPO, THRA, THRB, TIA1, TIMMDC1, TJP2, TLL1, TMEM126A, TMEM126B, TMEM43, TMEM70, TNFRSF11B, TNFRSF1A, TNNC1, TNNI2, TNNI3, TNNT2, TNNT3, TOR1AIP1, TP53, TP63, TPM1, TPM3, TRIM37, TRMT5, TRNT1, TRPC6, TSC1, TSFM, TSG101, TTN, TTPA, TTR, TWNK, UAP1, UBR1, VCL, VCP, VEGFA, VHL, VMA12, VMA22, VPS13B, VPS33A, WFS1, WRN, WT1, XPNPEP3, XRCC4, XYLT1, XYLT2, YARS2, YME1L1, YWHAG, ZMPSTE24, ZNF687
Column: 41467_2020_20087_MOESM11_ESM.xlsx-Supplementary_Data_8B-Cardiovascular_Disease_genes
Caption: S-LDSC. We determined that the non-coding annotations retained the bulk of the overall signals (**8**)  Supplementary Dataset 8

Genes (580): ABCB1, ABCC9, ACO2, ACOX2, ACTA1, ACTB, ACTG1, ACY1, ADAT3, ADGRG1, ADNP, AFF4, AFG2A, AGPAT2, AHI1, AKT1, AKT3, ALDH18A1, ALG1, ALX4, AMACR, AMOTL2, ANK3, ANKRD11, ANO10, AP3B2, AP4B1, AP4E1, AP4M1, AP4S1, AP5Z1, APC2, ARCN1, ARHGDIA, ARHGEF2, ARID1A, ARID1B, ARL6, ARMC9, ARV1, ASPM, ASXL2, ASXL3, ATAD3A, ATM, ATP1A3, ATP6V1B2, AUTS2, B3GALT6, B4GALNT1, B9D1, BAP1, BBS1, BBS12, BBS7, BCKDK, BCL10, BCL11A, BCL11B, BCS1L, BLM, BRCA1, BRF1, BRIP1, BRPF1, BSCL2, C12orf57, C2CD3, CA8, CACNA1A, CACNA1B, CACNA1D, CACNB4, CACNG2, CAMTA1, CASP8, CC2D2A, CCDC28B, CD81, CDC42, CDH1, CDH15, CDH3, CDK13, CDK6, CEP19, CEP83, CHAMP1, CHD1, CHD2, CHD4, CHD7, CIC, CIT, CKAP2L, CLP1, CLPB, CLPP, CNTN2, CNTNAP2, COA7, COG6, COL18A1, COL4A1, COL4A2, COL9A3, COQ2, COX10, COX14, COX15, COX20, COX6B1, COX8A, CRADD, CRBN, CRTC1, CSNK2A1, CSPP1, CTCF, CTNNB1, CTNS, CTSA, CWC27, CWF19L1, CYP21A2, CYP27A1, DAG1, DCC, DCHS1, DCPS, DDHD2, DDX11, DDX28, DDX59, DEAF1, DENND5A, DEPDC5, DHTKD1, DIAPH1, DMPK, DMXL2, DNA2, DNAAF4, DNAJC12, DNM1, DNMT3A, DNMT3B, DOCK6, DONSON, DPAGT1, DPH1, DRD4, DYNC1H1, DYRK1A, EBF3, EDC3, EED, EEF1A2, EFTUD2, EHMT1, EIF2AK4, ELOVL4, ELP2, ELP4, EMC1, EML1, ENG, ENTPD1, EP300, EPB41L1, EPHX1, ERLIN2, EXOSC3, EXTL3, EYA1, EZH2, FAR1, FASTKD2, FAT4, FBXO31, FGF12, FGF14, FGFR1, FGFR2, FGFR3, FIBP, FMN2, FOXP1, FOXP2, FOXRED1, FRMD4A, FUT2, GABRA1, GABRB3, GAL, GAMT, GATAD2B, GCLC, GMPPA, GMPPB, GNAO1, GNAS, GNB1, GNB5, GPR88, GPSM2, GPT2, GRID2, GRIK2, GRIK5, GRIN1, GRIN2A, GRIN2B, GTPBP3, GUSB, HAAO, HACE1, HCN1, HECW2, HELLS, HERC1, HEXA, HIVEP2, HNF1A, HNMT, HNRNPK, HNRNPU, HRAS, HSD17B4, HSPA6, HTT, IER3IP1, IFT140, IFT27, IFT74, IMPA1, INPP5K, ITPR1, KANSL1, KAT6A, KCNA2, KCNH1, KCNQ2, KCNQ5, KCNT1, KDM1A, KDR, KIDINS220, KIF11, KIF1A, KIF5C, KIRREL3, KMT2A, KMT2B, KMT2D, KRAS, KRT25, KY, L2HGDH, LAMA1, LARP7, LEP, LINS1, LMAN2L, LONP1, LRP1, LRP2, LRRK2, LYRM7, LZTFL1, MAB21L2, MAF, MAG, MAGEL2, MAN1B1, MANBA, MAP3K7, MAPRE2, MBD5, MBOAT7, MC3R, MCPH1, MED13L, MED23, MED25, MEF2C, MEIS2, METTL23, MFSD2A, MKKS, MKS1, MPP3, MSTO1, MTHFR, MTOR, MTRFR, MYMK, MYT1L, NACC1, NAGLU, NARS2, NDN, NDST1, NDUFA10, NDUFA11, NDUFA12, NDUFA2, NDUFA9, NDUFAF1, NDUFAF2, NDUFAF3, NDUFAF4, NDUFAF5, NDUFAF6, NDUFB3, NDUFB9, NDUFS1, NDUFS2, NDUFS3, NDUFS4, NDUFS6, NDUFS7, NDUFS8, NDUFV1, NDUFV2, NEDD4L, NF1, NF2, NFIA, NHEJ1, NOTCH1, NPRL2, NPRL3, NR2F1, NRAS, NRXN1, NSD1, NSUN2, NUBPL, OTUD6B, PACS1, PAFAH1B1, PANK2, PAX1, PAX6, PBX1, PDE4D, PDHX, PET100, PEX11B, PEX5, PEX6, PEX7, PGAP1, PGAP2, PGM3, PHGDH, PHKB, PHKG2, PIGG, PIGL, PIGM, PIGN, PIGP, PIGT, PIK3CA, PLA2G6, PLG, PLPBP, PMM2, PMPCA, PNKP, POGZ, POLG, POLR1C, POLR3A, POLR3B, POP1, POU1F1, PPM1D, PPP1CB, PPP1R15B, PPP2R1A, PPP2R5D, PPT1, PREPL, PRKACA, PRKAR1A, PRKCG, PRMT7, PROK2, PROKR2, PRUNE1, PSEN2, PSMD12, PSPH, PTDSS1, PTEN, PTRH2, PUS1, PUS3, PYCR1, PYCR2, PYGL, RAB18, RAB23, RAB3GAP1, RAD51, RAD54L, RAG1, RARB, RB1CC1, RCBTB1, RERE, RIMS1, RIT1, RMND1, RNF125, RNF216, ROGDI, RPGRIP1L, RPL21, RPS23, RPS28, RSPRY1, RTTN, SACS, SATB2, SCN1A, SCN1B, SCN2A, SCN8A, SCN9A, SCO1, SCYL1, SDCCAG8, SDHA, SELENON, SETBP1, SETD2, SETD5, SFXN4, SGPL1, SHANK3, SHPK, SIN3A, SKI, SLC12A5, SLC13A5, SLC16A1, SLC17A5, SLC1A2, SLC1A4, SLC2A1, SLC30A9, SLC39A14, SLC39A8, SLC45A1, SLC67A1, SLC6A1, SLC6A17, SLC6A4, SLC9A1, SMAD4, SMARCA2, SMARCA4, SMARCB1, SMARCE1, SMC3, SNAP25, SNCA, SNRPB, SNRPN, SNX14, SOBP, SON, SORCS1, SOX11, SOX2, SOX5, SPRED1, SPTAN1, SPTBN2, SRCAP, SRD5A3, STAG1, STAT3, STIL, STUB1, STX1B, STXBP1, SURF1, SYNE1, SYNGAP1, SYNJ1, SZT2, TACO1, TAF13, TAF2, TAF6, TBC1D24, TBCD, TBCE, TBCK, TBL1XR1, TBP, TBX1, TCF4, TCF7L2, TCOF1, TDP2, TECPR2, TELO2, TENM3, TFG, TGFB1, TH, THOC6, TIMMDC1, TKT, TMEM107, TMEM126B, TMEM67, TMTC3, TNFRSF13B, TNIK, TOE1, TP53, TPM3, TRAPPC11, TRAPPC9, TRIM32, TRIO, TRMT10A, TSC1, TSC2, TSEN15, TSG101, TTI2, TTR, TUBB, TUBB2A, TUBB2B, TUBB4A, TUBG1, TWIST2, TWNK, TXN2, UBA5, UBE3A, UBE3B, UBTF, UNC80, VPS11, VPS13B, VRK1, VWA3B, WAC, WASHC4, WASHC5, WDFY3, WDR26, WDR73, WNT1, WWOX, XRCC4, XYLT1, YME1L1, YWHAG, YY1, ZBTB18, ZBTB20, ZBTB24, ZC3H14, ZEB2, ZFP36L1, ZIC1, ZMYND11, ZNF148, ZNHIT3
Column: 41467_2020_20087_MOESM11_ESM.xlsx-Supplementary_Data_8B-Education_and_Development_Disorder_genes
Caption: S-LDSC. We determined that the non-coding annotations retained the bulk of the overall signals (**8**)  Supplementary Dataset 8

Paper: PMC7721881 (part 10 of 81)
